Paper: PMC11443809 (part 3 of 3)
Source: Rummagene, which extracts columns of genes from supplementary tables. Genes are given as human symbols even where the study used another organism, and not in the table's order.

Column: 12967_2024_5663_MOESM3_ESM.pdf-92-ICAM1
Genes (65): A1BG ADM AMBP ANG ASGR2 BGLAP BPIFB2 BSG C1QA CD46 CD5 CD72 CFH CLEC14A COL15A1 CRELD2 CRHBP EFEMP1 EPHB4 EPHB6 FCER2 FSTL3 GIGYF2 GM2A GUSB IFI30 IL18BP IL18R1 IL2RA JAM2 LMNB2 MMP12 NHLRC3 NOTCH2 NPDC1 NTRK3 PDCD1 PIGR POF1B PON3 PRAP1 PRSS8 PTPRN2 RARRES2 RGMB RNASE6 SCGN SCRG1 SERPINF1 SMOC1 SORCS2 SPINK1 SULT2A1 SUMF2 SUOX TFPI2 TGOLN2 THY1 TIMD4 TNFRSF17 TNFRSF21 TNFRSF9 TNFSF10 TTR ULBP2

Column: 12967_2024_5663_MOESM3_ESM.pdf-93-PLAUR
Genes (64): ACP5 ADAM9 ADGRG1 AHSG AREG BAMBI CALB2 CAPG CCL15 CCL22 CCN3 CD38 CD74 CDNF CLMP FABP5 FAM20A FBLN2 GFRA2 GHRL HGF HS6ST2 IFNLR1 IGFBP3 IGFBP6 IGSF8 IL19 IL1R1 IL1RN IL6 ISM1 KRT19 KRT8 LAYN LGALS1 LGALS9 LRIG1 LRP11 MEP1A NELL1 NUCB2 PBLD PLTP PODXL2 PPL PRCP PRRT3 RBFOX3 RNASE1 RNASE4 SEMA3F SFTPA2 SNAP25 SPOCK1 SPON1 ST3GAL1 STC1 TFF1 TNFRSF11A TNFRSF13B TREM2 VSIG4 XG YAP1

Column: 12967_2024_5663_MOESM3_ESM.pdf-94-SCARB2
Genes (65): ACVRL1 ADAMTSL2 ADIPOQ AIFM1 AKR1B1 AMN ARSA ART3 C19orf12 CALCB CCL18 CCL21 CCL3 CD300C CD80 CD93 CFC1 CHCHD6 CLEC7A COL18A1 CYTL1 DCBLD2 DDAH1 DDR1 DMD DPY30 EDN1 ESAM FABP4 GDF2 GFER GP1BA GPC1 GRN HMCN2 IGSF3 IL15 IL4R KHK KYNU LGMN MCAM NT5C1A OSCAR PALM PALM2AKAP2 PAPPA PCDH12 PDZD2 PRTN3 PTPRS REG3A REG4 SELENOP SERPINA1 SEZ6L SIGLEC1 SLC39A5 SLITRK6 SMOC2 SUSD5 TFRC TIMP1 TOMM20 VSIG2

Column: 12967_2024_5663_MOESM3_ESM.pdf-95-CHGB
Genes (64): ADAM8 ADGRE1 AGR2 AHNAK2 AXL BMPER CDCP1 CDH1 CES2 CGREF1 CLEC4A CLIP2 CRACR2A DAB2 EPHA4 ERN1 ESYT2 FAS FGF23 FOLR2 GAPDH GAST GLB1 GSTA1 IQGAP2 KAZALD1 KLRB1 KRT14 LECT2 LIF MAGED1 MANSC1 MEGF10 MMP10 MPO MSMB MUC13 MZB1 PCDH9 PDLIM5 PENK PHLDB1 PLIN3 PRND QPCT RBP5 ROR1 RTN4IP1 SBSN SCARF1 SELE SLAMF6 SMAD1 SPINK6 STX4 TCN2 TFF3 TNFRSF10C TNFRSF11B TRIM5 UPB1 VGF YES1 ZBTB17

Column: 12967_2024_5663_MOESM3_ESM.pdf-96-TPP1
Genes (65): ADGRD1 AK2 CCL20 CD40 CDH3 CEACAM16 CFI CPXM2 CTSL DECR1 DPP10 DUT EDA2R ERBB4 ERBIN F11R FAM3D FCRL1 FETUB FLRT2 FNTA FOLR1 HCLS1 HJV HNMT HTRA2 IFNGR1 IGFBPL1 IL5RA KLK8 LAMA4 LGALS3 LHB MET MGMT MIA MPHOSPH8 MSLN MTDH MYH9 MYOM3 MZT1 NDUFS6 PGF POLR2F PPP1R12A PPP1R9B PRDX3 RETN RGCC RTN4R SCN4B SERPINA6 SGSH SIGLEC10 SLURP1 SPINK2 SPINT1 TNFRSF10A TNFSF13B TREML2 TRIAP1 TXNDC5 VCAM1 VIT

Column: 12967_2024_5663_MOESM3_ESM.pdf-97-PILRA
Genes (65): ADH4 AGR3 ALDH3A1 AMOT APOM ARSB ATXN10 CALCA CCL7 CD207 CD55 CD84 CD99L2 CREG1 CTBS CX3CL1 CXADR CXCL1 EGFL7 EGLN1 ERMAP FGF21 FOLR3 GDNF GPR37 GZMB HNRNPK HSDL2 IDUA IL15RA IMMT ITGBL1 KCTD5 KIAA0319 KIRREL1 LAT2 LBP LILRB4 LTA MAMDC4 MAN1A2 MDK MVK MXRA8 NOMO1 NOTCH1 NRCAM NRN1 NRP2 OTUD7B PCSK9 PDCD1LG2 PDZK1 PLXNB3 PTEN RNASEH2A RP2 SCG2 SDC1 SERPINH1 TARS1 TDRKH TMPRSS15 TMSB10 USP47

Column: 12967_2024_5663_MOESM3_ESM.pdf-98-CHGA
Genes (64): ADA2 B4GALT1 CA5A CACYBP CD160 CD274 CEACAM6 CLEC6A CNST CPE CPVL CTSD CXCL16 CXCL17 DBI DCTN2 DNM3 EFNB2 EPO F2R GCNT1 GIP GRAP2 HIP1R HPGDS HSPB1 IL16 KIFBP KIRREL2 KLK6 LCN15 LEO1 LETM1 LRRC59 LYN MANSC4 MRC1 MSRA MYDGF OMG P4HB PDLIM7 PFDN2 PLCB2 PRKAR1A PTGR1 RNF41 ROBO1 RPL14 RSPO3 SCAMP3 SCLY SERPINA11 SIRT2 SLITRK1 SLMAP SNAP29 TAX1BP1 TGFA TGFB1 TNFAIP2 VAT1 WASHC3 XCL1

Column: 12967_2024_5663_MOESM3_ESM.pdf-99-IL12A_IL12B
Genes (65): ACOT13 ACP1 ADAM22 AGXT ANGPTL3 ATP5IF1 AXIN1 CA4 CCDC80 CCL16 CD101 CD164 CIRBP CLC CLEC1B CRYBB1 CSDE1 CXCL6 CXCL9 DAPP1 DLK1 EIF2AK2 EIF4G1 F7 FGF7 FTCD FUOM GABARAP GIPC2 GPD1 HDGFL2 IL12B ITGB1BP2 LAT LBR LCN2 LGALS8 LONP1 LRIG3 MAVS METAP1D MFAP5 MOCS2 NXPH3 PGLYRP2 PLB1 PLIN1 PLSCR3 PMM2 PMVK PRTFDC1 PTH PTPRH RAB27B SAFB2 SAMD9L SIGLEC8 SUSD1 TARBP2 THBD TIMM8A TLR2 TNFSF8 TSC22D1 UBE2L6

Column: 12967_2024_5663_MOESM3_ESM.pdf-100-GRP
Genes (65): ALPP APOA1 APOA4 ARG1 AZI2 BAX BIRC2 BNIP2 BRAP C3 CACNB3 CCL23 CCL25 CD70 CDH17 CDSN CNPY4 CRISP3 DLG4 DOK2 DTNB DYNLT3 ECHS1 EIF2S2 FURIN GCHFR GP2 IKBKG IL12RB1 IL17RA IRAG2 ITGA11 ITGAV JAM3 KLK13 LRRC25 MAMDC2 MANF MAP2 MASP1 MCFD2 MOG MRPL58 MTUS1 NEFL NOS3 PALM3 PKD2 PRG3 PRKAB1 PTPN6 RAB10 RGMA SCARF2 SERPINB6 SIT1 SKAP2 SLIT2 SNX5 SPTLC1 SRC ST6GAL1 TPK1 TRDMT1 VPS53

Column: 12967_2024_5663_MOESM3_ESM.pdf-101-CTRB1
Genes (65): ABL1 ADAM23 ANXA11 APOBR ATOX1 BPIFB1 CAPS CD7 CD99 CDC42BPB CDKN2D CEP20 CHP1 CKB CLEC4D COMT CRELD1 CSTB DBNL DIABLO DNAJC21 DNMBP DPT EHBP1 ENTPD6 EPS8L2 ERBB2 ERC2 EXTL1 FCRL5 FGD3 FOXJ3 GADD45B IGSF9 ITGB1BP1 ITIH3 KIR2DS4 KLRK1 LIPF LRPAP1 LYPD8 LYVE1 MATN3 NCK2 NCR3LG1 NEXN NFKBIE NFU1 OPHN1 PHYKPL PPIB PPP3R1 PRELP PRSS2 PXN QDPR RAB11FIP3 SERPINB8 SNAP23 SPRR3 TYMP USP28 VASN WWP2 YARS1

Column: 12967_2024_5663_MOESM3_ESM.pdf-102-ITGA5
Genes (63): ACAA1 AIDA APOC1 ARHGEF12 ATXN2L BIN2 BST2 CBS CCDC50 CCN4 CEP85 CES3 CMIP COMMD1 CTSS CYB5R2 DBN1 DKKL1 DNAJA2 DRAXIN EEF1D ELAC1 ERP29 GCC1 GRHPR GZMH HPCAL1 INPPL1 KITLG L3HYPDH LDLR LMNB1 LSM1 MAD1L1 MARS1 MCTS1 MED18 MMP7 MTHFSD MTIF3 NCR1 NELL2 NMI NPY NUDC PAM PDGFC PIKFYVE PILRB PON1 PRKG1 REEP4 RNASE10 SERPINB1 SHMT1 SLA2 SLAMF1 SRPK2 STK11 STX8 USP8 WASF1 ZBP1

Column: 12967_2024_5663_MOESM3_ESM.pdf-103-TPD52L2
Genes (65): APOA2 ATRN BACH1 BANK1 CALCOCO2 CASP3 CCL4 CD200R1 CD300A CD48 CEACAM5 CELSR2 CEMIP2 CLPP COX6B1 CRKL DCTD DOK1 DRG2 DSCAM DTD1 ELOB ENO1 F9 FCRL6 FLT3LG FYB1 GLRX5 GOPC GPR15LG GSTP1 HARS1 HHEX MAP2K6 MAP3K5 MARCO MESD METAP2 MINK1 NARS1 PHACTR2 PLEKHO1 PON2 PRDX5 PRKAR2A PRR4 PTPRR REN RIGI RRAS SCARA5 SCRIB SETMAR SH2B3 SIAE SIRPA STX3 TBCB TGFBR1 TJAP1 TK1 TNIP1 TPSD1 UFD1 USO1

Column: 12967_2024_5663_MOESM3_ESM.pdf-104-PAK4
Genes (65): ADGRE2 AP1G2 ASPSCR1 ATP6V1G1 BAG3 BCAT1 BID BTN3A2 C1R C1RL C2CD2L CD63 CDKN1A CEP170 CFB CHRDL1 CMC1 CRIM1 CTF1 CWC15 DCTN1 EBAG9 EVI5 FGFBP2 FOXO1 GBP4 GGACT GRPEL1 HLA-A IFNGR2 KIF1C LEP LGALS3BP MPI MPIG6B MYO9B NIT2 NRGN PADI2 PAG1 PAXX PCBD1 PI16 PPP1R2 PRSS27 PRTG QSOX1 RAB44 RBPMS2 SDCCAG8 SNAPIN SPRED2 STK4 SUGP1 SULT1A1 SYT1 TMPRSS5 TOP2B TRAF2 TRIM25 UMOD USP25 VEGFA VTI1A WFDC12

Column: 12967_2024_5663_MOESM3_ESM.pdf-105-LPP
Genes (64): ABO ADGRV1 AGER AMOTL2 ART5 ASAH1 ATG16L1 BCAN BOC CBLN1 CORO1A CXCL12 DCDC2C DDHD2 ELN ESM1 FCER1A FKBP5 FN1 GART GASK1A GLA GNE GP6 GTPBP2 HEXIM1 HSD17B3 IFIT1 IRAK4 LILRA5 LRCH4 LRRFIP1 MECR MFAP3 MTSS1 NAA10 PCDH17 PCYT2 PEPD PHOSPHO1 PPP2R5A PSTPIP2 PTN PTPRZ1 PTTG1 RALY RBM25 RCOR1 SELPLG SIGLEC6 SLAMF8 SLC34A3 SLITRK2 SNCG SNU13 STAT5B SYTL4 TBC1D23 TBC1D5 THOP1 TIMM10 TPPP3 VWF ZFYVE19

Column: 12967_2024_5663_MOESM3_ESM.pdf-106-STX6
Genes (65): ADAMTS15 ADH1B AKT2 APPL2 ASAH2 C4BPB CA13 CALB1 CAMSAP1 CBLIF CCL14 CCL19 CD300LF CD69 CDH6 CNGB3 CNPY2 CNTN4 DDX25 DHRS4L2 DNAJB14 ECHDC3 FADD FGF5 FLI1 FUS FUT8 GORASP2 GYS1 HS1BP3 HSPA1A IGFBP2 IGHMBP2 KIF22 KLK10 MGLL MICALL2 MMP3 MRPS16 NAA80 NDUFB7 NEB NFE2 NGFR NMT1 NUDT5 PARK7 PEAR1 POSTN PPP1R14A PSPN RHOC RRM2B SELP SEMA4D SERPINA9 SMPD1 SPINT2 SPRY2 STXBP1 SUGT1 TALDO1 THPO TP53 VSNL1

Column: 12967_2024_5663_MOESM3_ESM.pdf-107-DNM1
Genes (64): ANXA5 ARHGEF10 ARL13B ARL2BP ASRGL1 BCR CASP2 CASP7 CCN1 CD36 CDC37 CHCHD10 CSH1 CXCL10 CXCL3 CXCL5 DTX3 DYNLT1 EIF2AK3 FXN GADD45GIP1 GLO1 GMFG GNLY HEG1 IGFBP1 IL1RAP ISLR2 KLK12 KLK15 LEPR LILRB1 LTA4H MAPK9 MERTK MITD1 MRPL28 MYO6 NDST1 NUMB OGFR OTOA PCBP2 PDGFRA PLA2G4A PLXNA4 PZP RABEP1 REG1A SLIRP SMAD2 SOD2 STOML2 TBL1X TGFBR3 TRIM24 TST UNC5D VPS37A VSTM1 VWA5A WASF3 WNT9A XIAP

Column: 12967_2024_5663_MOESM3_ESM.pdf-108-CGB3_CGB5
Genes (65): AFM AMPD3 AP3B1 BABAM1 BTC C1orf116 CA11 CAMKK1 CASP9 CDH5 COMMD9 CRISP2 CSF3 CST7 CTSV CUZD1 CXCL11 DAG1 DDC DRC8 FABP3 FCRLB FMNL1 GAS6 GFRAL HMBS ICAM5 ICOSLG IL36G ING1 ITIH5 LACTB2 LRFN2 LRTM2 MAEA MBL2 MLN MRPL46 MUC16 NCS1 NT5C OPLAH PKN3 PPM1F PSMD5 PSME2 RILPL2 SCT SEL1L SELL SEPTIN9 SERPINA4 SERPING1 SIGLEC5 SORT1 SOST SPART STXBP3 TCL1A THTPA TIA1 TNFRSF6B TXNRD1 VPS4B ZNRD2

Column: 12967_2024_5663_MOESM3_ESM.pdf-109-MYCBP2
Genes (65): ADA AKR7L APOD ARHGAP1 ATP6AP2 BCL2L1 C7 CACNA1C CASC3 CD86 CDC26 CEBPA CES1 CFHR2 CHMP6 CILP CPM CRIP2 CTRL CXCL14 DCC DNAJB6 DPP7 EIF4G3 FDX1 FGA FGF16 FKBP7 FRMD4B GABARAPL1 GAD2 GATD3 GCG GPI GSTA3 ICA1 ITPA LAP3 LTO1 LY96 MED21 MYL3 NECAP2 NFIC NFKB1 NFX1 NUB1 OSMR PDE5A PLA2G1B PPP1CC PTPN1 RET RIDA SAT1 SEMA3G SPRR1B TDP1 TEK TIMP2 TREH TRIM58 TWF2 TXLNA VSIG10L

Column: 12967_2024_5663_MOESM3_ESM.pdf-110-RAD51
Genes (65): ABRAXAS2 ACTN2 AKT3 APEX1 ARHGAP25 BAG4 BNIP3L BPIFA2 CA8 CABP2 CAPN3 CCS CD4 CERT1 CSF3R DNAJA1 DNAJB1 ECI2 ENTR1 FASLG FDX2 FHIT FKBP14 GIMAP7 GPA33 HIF1A HMMR HPSE IRAK1 ITGAL KAZN KLK11 LRP1 MAX MIF MSTN NFASC NFATC3 NUDT16 OXT PBK PBXIP1 PDIA5 PEBP1 PGLYRP1 PRDX1 RASSF2 SCPEP1 SH3BP1 SLC44A4 SPAG1 SPP1 SRP14 STK24 STX16 TACC3 TARM1 TBR1 TNFRSF13C TPR TSC1 UROS VAMP8 VEGFB VSIR

Column: 12967_2024_5663_MOESM3_ESM.pdf-111-SMTN
Genes (65): ADAMTSL5 ADGRE5 ADRA2A AIF1 ANXA10 ARHGAP45 ARHGEF5 BCL2L11 CD300LG CEBPB CGA CIAPIN1 CINP CLIC5 CNP CRYM CRYZL1 DDI2 DGKA ENAH FABP9 FST GAS2 GH2 GP5 HAO1 HBQ1 HK2 HMOX2 HNRNPUL1 HSPA2 HYOU1 IL18 IL20 IL22 IPCEF1 KIR2DL2 LAIR2 LAMP2 LDLRAP1 LSP1 MAP4K5 MAPK13 MCEMP1 MINDY1 MKI67 MSR1 NFYA NHERF1 NIT1 ORM1 PCDHB15 PCNA PIBF1 PLXDC2 PM20D1 PTS STAT2 TINAGL1 TIPE2 TMED8 TMEM106A TPPP2 TYRO3 UBE2Z

Column: 12967_2024_5663_MOESM3_ESM.pdf-112-DBH
Genes (64): ADAMTS1 ADAMTS4 AKT1S1 APBB1IP ARB2A ARHGEF1 ATP5PO BAG6 CA6 CANT1 CCL11 CCL8 CDC123 CEACAM21 CLNS1A CNTF COL24A1 CPPED1 CR2 CREB3 CSF2 CXCL8 DAAM1 EDAR ERP44 FCGR3B FGF3 FKBP4 FNDC1 FZD8 GCLM GGCT GIPC3 GIPR GPKOW GRSF1 ICAM3 IL3RA JPT2 KLB KLK7 LRG1 M6PR MCEE MYH7B NFAT5 NUBP1 PCSK7 PRUNE2 PTX3 PVALB RNASE3 SERPINA3 SESTD1 SH3GL3 STAM STIP1 TCTN3 TOP1 TPSAB1 TTF2 VAV3 VSTM2B YWHAQ

Column: 12967_2024_5663_MOESM3_ESM.pdf-113-RPE
Genes (64): ACRV1 ADCYAP1R1 ANKMY2 ANXA4 AP3S2 ARFIP1 B3GNT7 BCAT2 BCL7B CALCOCO1 CD163 CD1C CD28 CD2AP CD3D CDC27 CEACAM3 CFP CHAC2 CPB2 CSF1R CTHRC1 ENPEP EPCAM FOS GLOD4 GOLGA3 GPC5 GSAP IDS IFIT3 IL36R IL7 ILKAP LAMTOR5 LPA MST1 NADK NAGA OSBPL2 OTUD6B PDAP1 PDCD5 PDIA4 PFKFB2 PPP1R14D PQBP1 PSIP1 PYDC1 RBPMS SCN2A SFTPA1 SNRPB2 SORBS1 STEAP4 TAB2 TANK TCL1B TIE1 TNFAIP8 TNFSF12 TP73 TXNDC15 UBXN1

Column: 12967_2024_5663_MOESM3_ESM.pdf-114-CRX
Genes (65): ACE2 AFAP1 AHCY ANGPTL4 ARF6 ATP1B2 ATP6V1F BHMT2 C1S C6orf58 CD22 CD226 CDHR1 CDK5RAP3 CHMP1A CLEC4M CLEC5A COMP COPB2 DNAJA4 EGF ENPP2 EPN1 FAP FCAR FIS1 GALNT3 GET3 GPRC5C GUK1 HRG HSBP1 IDI2 IL11 IL13RA2 IL3 IL7R ITGB7 KLK1 KLK14 LAMP1 LPL MAN2B2 MAP1LC3A MAPKAPK2 MDGA1 MFGE8 MYL1 NFATC1 PLAU PSAPL1 RAB33A RAPGEF2 RPA2 RRM2 S100A3 SAA4 SERPINB5 SSC4D TACSTD2 TIGIT TMED1 TP53I3 TPM3 VASP

Column: 12967_2024_5663_MOESM3_ESM.pdf-115-EFHD1
Genes (64): ACADSB ARAF BLOC1S3 BRD2 CACNA1H CASP1 CBLN4 CD82 CELA2A CEP43 CETN2 CHEK2 CLGN CLPS CLSTN1 CST6 DCTN6 DSG3 DSG4 DXO FAM3B FGFBP3 FRMD7 FSHB GID8 GIT1 GPNMB GSTM4 HEPACAM2 HTR1B IDO1 IFT20 IL10 INPP1 ITGAM JUN KIR2DL3 KRT6C LY9 NAGPA NCAN NHERF2 NUP50 PECAM1 PLAT PMCH PRDX6 PSMA1 RAB6B RTBDN RYR1 SEZ6 SLC12A2 SLC27A4 SSH3 STAB2 STAMBP THSD1 TSHB TSPAN1 TXNDC9 VTCN1 WASL ZNRF4

Column: 12967_2024_5663_MOESM3_ESM.pdf-116-KIR3DL1
Genes (65): ACY1 ADAM12 ANGPTL2 ANPEP ANXA3 ASPN ATF2 BRD1 C9orf40 CCAR2 CCL26 CDON CETN3 CHM COL9A2 CPB1 CPXM1 CRTAP CTSE CXCL13 DNAJB8 EPPK1 FGF19 FLT4 FMR1 ITPR1 IZUMO1 KIAA2013 KLKB1 LATS1 LMOD2 LYZL2 MAP2K1 MDH1 MUCL3 NEDD9 NRXN3 NXPH1 OFD1 PACS2 PDP1 PGD PGLYRP4 PLPBP POMC PPT1 PSRC1 PTGES2 RAB3GAP1 RABEPK RAD23B SEC31A SERPIND1 SMS SOD1 SPRING1 SV2A TBCA TFF2 TNC TRIM40 VNN1 VNN2 ZBTB16 ZHX2

Column: 12967_2024_5663_MOESM3_ESM.pdf-117-TSLP
Genes (64): ACE ACP6 ACY3 AFP AGRP AHSP ALDH1A1 ANKRA2 BLOC1S2 BMAL1 C2orf69 CA1 CASP4 CASP8 CAT CC2D1A CCDC134 CIMIP4 CLEC11A CLEC1A CPLX2 CPTP CRH DEFB116 DFFA DTYMK EP300 FKBP1B GBP1 GC GLYR1 GOLM2 HGS HTR1A ICAM2 INPP5D ITGA2 LIFR LILRA4 LYPD1 LZTFL1 MAPT MATN2 NCF2 PAFAH1B3 PAMR1 PRSS22 PSCA RANBP2 RASA1 REG3G SCG3 SCN2B SEMA6C SNX9 SPINK5 TCOF1 TET2 TNN TPSG1 TSPAN15 UNC79 VASH1 VSIG10

Column: 12967_2024_5663_MOESM3_ESM.pdf-118-PALLD
Genes (65): ABCA2 AKR1C4 APCS APOE BECN1 C1QL2 C1orf56 C8B CA7 CCL27 CCL5 CD177 CD8A CDH2 CEACAM19 CEP164 CFHR5 CNTN3 CNTNAP2 CSF2RB DAPK2 EDNRB EHD3 EVI2B F10 F11 FOXO3 GAL GALNT2 GBP2 GFAP GFRA3 GRIN2B IGF1R IGFL4 IMPA1 IST1 KLRF1 MB MFAP4 NCAM2 NENF NGF NXPE4 OGA PAIP2B PLXDC1 PMS1 PROK1 PROS1 PTPRC PTRHD1 RCC1 SCIN SCRN1 SLC39A14 SLC51B SNX15 SNX2 SWAP70 TAGLN3 TREML1 TYRP1 VCAN WAS

Column: 12967_2024_5663_MOESM3_ESM.pdf-119-RWDD1
Genes (65): ACADM ADGRG2 AMDHD2 BGN BRDT C1GALT1C1 C9 CD109 CD276 CEACAM1 CEACAM20 COPE COX5B CPAP CREBZF CTNNA1 CTSH DHPS EIF4E EIF5 ELOA ERI1 FCGR2A FGF12 FUT1 FXYD5 GATA3 GMPR2 GRIK2 GUCA2A GZMA HDDC2 HDGF IFNL1 IL13RA1 IL17C IL31RA IL36A ITGAX ITGB1 LUZP2 METAP1 NAPRT NCAM1 OLR1 OXCT1 PAGR1 PCDH7 PRC1 PRSS53 PTP4A3 PTPRK RBP2 RNF5 ROBO4 SART1 SCGB1A1 SERPINI2 SNCA TEX101 TNFSF13 TUBB3 VIPR1 XRCC4 ZP3

Column: 12967_2024_5663_MOESM3_ESM.pdf-120-TFPI
Genes (65): AHNAK AP2B1 ARHGAP5 ARMCX2 ARTN C1QTNF1 C2 CA12 CACNB1 CARHSP1 CCN5 CD2 CDKL5 CEP152 CLTA CNTNAP4 COL2A1 CRADD DDX4 DNAJC6 EGFLAM FGF9 FGR GGT1 GNPDA2 GPR158 IGFBP7 IL13 IL17A IL17D INSL4 KLRD1 L1CAM LRP2 MEGF11 MELTF MMP9 MYBPC1 ODAM OPTC PDGFRB PECR PLXNB2 PPCDC PSMG3 RAB2B RFC4 RILP ROBO2 S100A11 SCGB2A2 SERPINB9 SHC1 SIL1 SIRT5 SLAMF7 TCN1 TDO2 TNNI3 TP53BP1 TRIM21 VPS28 WARS1 WFIKKN1 YY1

Column: 12967_2024_5663_MOESM3_ESM.pdf-121-PAFAH2
Genes (65): ANK2 APOB ATP6V1D BACC1 BAIAP2 BMP10 BRD3 CCT5 CD3E CDH23 CEACAM8 CENPF CHI3L1 CRLF1 CTRC DAND5 DENR DGKZ DKK3 DOC2B ENO3 ENOPH1 ENPP6 FAM13A FCRL2 FGFBP1 GP1BB GPHA2 HAGH HLA-DRA HSP90B1 ID4 IL1A KCNIP4 KDM3A KIT KLK3 LHPP LILRB2 LPCAT2 MORF4L2 MRPL24 MTPN NACC1 NAP1L4 NEDD4L NGRN NPHS2 NPTN NPTX1 NRP1 PARP1 PSG1 PTPRM RECK SDC4 SKAP1 SLC13A1 SPINT3 UBAC1 UBE2B UGDH UNG VMO1 VWC2L

Column: 12967_2024_5663_MOESM3_ESM.pdf-122-SFRP4
Genes (64): AIF1L AKAP12 AMIGO2 ANGPT2 ANGPTL1 ATP1B4 ATP6V1G2 ATXN3 BTLA BTN1A1 CCL2 CCND2 CD244 CD248 CGN CHAD CLINT1 CLSTN3 CLUL1 CNTN2 CST5 DCUN1D1 DCXR DOCK9 EIF5A ENTPD5 FCN2 FRZB GHRHR HDAC9 HGFAC HMGCL IFNAR1 IFNG IFNL2 IGF2BP3 IL31 ISM2 MEP1B MMP8 MYL6B NAMPT NLGN1 NOTCH3 NT5C3A NTF3 OBP2B OSM PDE1C PPIF PRKRA RAB37 SMPDL3B SORD SOWAHA SPESP1 SSBP1 TBC1D17 TBCC TGM2 TIGAR VTA1 XPNPEP2 YTHDF3

Column: 12967_2024_5663_MOESM3_ESM.pdf-123-CA9
Genes (65): ACHE ACTN4 ADGRF5 APP BDNF BLMH BRSK2 BTD CADPS CCDC28A CCL13 CD40LG CHRDL2 COCH CSF2RA CSNK2A1 CTSC DCLRE1C DNAJB2 ENG ENTPD2 ERVV-1 F3 FARSA FGFR4 FGL1 FOLH1 GBA1 GFOD2 HMOX1 IGF2R IGSF21 IL1R2 IL20RB IL25 KIF20B KLHL41 KLRC1 MAG MILR1 MORF4L1 MTR MTSS2 MYH4 NOS2 PDIA2 PNLIPRP2 PNPT1 PSMD1 RGL2 RGS8 RNF43 S100A4 SH2D1A SMPD3 STX5 TFAP2A TGFB2 TLR1 TMED10 TSPAN8 TTN VWA1 WFDC1 ZNF75D

Column: 12967_2024_5663_MOESM3_ESM.pdf-124-TIMP4
Genes (65): ACYP1 ANKRD54 APOH ATP1B1 ATP2B4 BCHE BCL2L15 CA14 CCL24 CCNE1 CDHR2 CLEC2L COL5A1 COQ7 CRNN CRYGD DKK1 ECM1 EDDM3B ENSA EPHX2 EVPL FLT1 GBP6 GMPR GUCY2C HBZ IL21R IL5 IL6ST LAMB1 LRRN1 LYAR MAPRE3 MFAP3L MMP13 MMUT MYBPC2 MYL11 NDUFA5 NPR1 PGA4 PIK3AP1 PSMD9 RAB6A RASGRF1 RELB RGS10 RNF168 RNF31 S100A12 S100A16 S100G SH3BGRL2 SLC28A1 SLC4A1 SMAD3 SPARCL1 SPINK8 SPTBN2 SUMF1 TADA3 THRAP3 TSNAX UPK3BL1

Column: 12967_2024_5663_MOESM3_ESM.pdf-125-FEN1
Genes (64): AAMDC AARSD1 ACRBP ALDH2 AMY2B ARID3A ATP1B3 AZU1 BCAM BCL2 BRK1 CASP10 CCN2 CEP290 CEP350 CNTN5 DIPK1C DIPK2B DNPEP EDEM2 ERBB3 FBN2 FKBPL GAMT GGA1 HDAC8 HEPH HRAS IL12RB2 IL18RAP IL22RA1 IL32 IL33 IL6R IL9 IMPG1 ITIH1 KYAT1 LCP1 LILRA2 MN1 MRPL52 NAAA NID1 NME1 NMNAT1 NOP56 NSFL1C PCARE PDGFA PGR PPY RBKS RBP7 REG1B SAG SDK2 SERPINE1 SIGLEC7 SOX9 TG TLR4 TMCO5A TXK

Column: 12967_2024_5663_MOESM3_ESM.pdf-126-LILRA3
Genes (64): ADAMTSL4 AHSA1 AKR1B10 ARNT BHLHE40 BLNK C1QTNF9 C5 CD209 CD5L CD6 CDAN1 CDH4 CEACAM18 CELA3A CPOX CPQ CST1 DDT DLGAP5 DMP1 DNER ELAVL4 FES FOSB GHR GKN1 GLI2 H2AP HS6ST1 HSD11B1 HSD17B14 IL34 ITGA6 IVD KCNH2 KIAA1549 LARP1 LILRB5 LPO MYOC NINJ1 NOS1 PARD3 PDE4D PRKAG3 PRR5 PTH1R RANBP1 RAP1A RARRES1 RLN1 SERPINA5 SERPINC1 SERPINI1 SMC3 SSB TGFBI TPMT TPRKB TSPYL1 TXNL1 UXS1 ZPR1

Column: 12967_2024_5663_MOESM3_ESM.pdf-127-TCP11
Genes (64): ABHD14B ADAM15 ANXA2 APRT BST1 CASQ2 CD200 CPA1 CRTAM CSNK1D DARS1 DCN DEFB118 DENND2B DNLZ DPEP2 ECE1 ECSCR EDF1 FGF6 FUCA1 GLRX GPR101 GSR IL2RB ITPRIP KEL KLF4 LRP2BP MANEAL MEGF9 MTHFD2 NCLN NEO1 NID2 NPTXR PDCD6 PDIA3 PF4 PLCB1 PODXL PPM1A PRKCQ PTK7 RAB39B RPS10 SCN3A SERPINA12 SERPINE2 SERPINF2 SEZ6L2 SHPK SIRT1 SMNDC1 SNX18 TERF1 TJP3 TMEM25 TMOD4 TNFSF14 TNPO1 TPT1 VAMP5 WIF1

Column: 12967_2024_5663_MOESM3_ESM.pdf-128-IGDCC4
Genes (65): ACSL1 ALDH5A1 AMIGO1 CAMLG COL3A1 CSPG5 CTSF DNAJC9 DTX2 DUSP29 DUSP3 EIF4B EPHA10 EZR FHIP2A GH1 GIMAP8 GJA8 GNAS GNGT1 HS3ST3B1 ICAM4 IGBP1 IGLON5 IL20RA IMPACT ITGB6 ITM2A JCHAIN JMJD1C LACRT MAGEA3 MORC3 MRI1 MYOM2 NAGK NFKB2 NPL NRTN NTRK2 NUDT10 OMP PKD1 PKLR PLG POLR2A PPIE PPME1 PRDX2 PVR PYY RABGAP1L RUVBL1 S100A14 SAXO6 SH3GLB2 SHBG SIGLEC15 SMARCA2 SOX2 ST13 ST8SIA1 TAP1 TF TMED4

Column: 12967_2024_5663_MOESM3_ESM.pdf-129-IL17F
Genes (64): ALMS1 AMY2A ANGPT1 AOC3 APLP1 CD3G CLEC12A CLEC4C COL28A1 CORO6 CPA2 CSRP3 DNPH1 DPEP1 DPP6 ENDOU ERCC1 FCRL3 FGF20 FLT3 GOT1 HAVCR1 HEBP1 INSL3 ITGB2 ITGB5 KCNC4 KDR KRT5 LTB LY75 MLLT1 MME MMP15 MORN4 MUC2 NECTIN1 NEK7 PDGFB PNLIPRP1 PNMA1 PROC PSME1 PTPRB RBP1 REPS1 REXO2 RICTOR RNF4 SATB1 SEMA7A SFRP1 SLC1A4 SSC5D STAU1 STC2 STX7 TEF TMPRSS11B TOR1AIP1 UHRF2 VEGFC VEGFD YOD1

Column: 12967_2024_5663_MOESM3_ESM.pdf-130-VIM
Genes (64): AK1 ARID4B ASS1 ATF4 ATP5F1D B4GAT1 BOLA1 C1QTNF6 CALY CCL17 CD164L2 CD33 CDA CDH22 CDK1 CHIT1 CNTN1 CRHR1 CRYBB2 CSPG4 CTLA4 CTSB DCTPP1 DDX1 ENPP5 EPGN EREG EXOSC10 F12 GAD1 GLP1R GLT8D2 HNF1A HYAL1 IGDCC3 IL2RG INSR KHDC3L LELP1 LYPLA2 LYSMD3 NBN NLGN2 NME3 NPHS1 OSTN PDXDC1 PFDN4 PHLDB2 PITHD1 PLA2G2A PNLIP PTPN9 RSPO1 SCGB3A2 SCN3B SEPTIN8 SFTPD SHD STX1B SUSD2 TLR3 TSPAN7 VSTM2L

Column: 12967_2024_5663_MOESM3_ESM.pdf-131-FCN1
Genes (65): ADAMTS16 ANXA1 ARHGAP30 ATXN2 BSND C1QTNF5 CBX2 CD58 CFHR4 CHRM1 CLEC10A CLSPN COL4A1 CR1 CYP24A1 DCUN1D2 DDX39A DSG2 F13B FABP2 FABP6 FAM171A2 FGF2 GAGE2A GALNT7 HMGCS1 IFNW1 IL1B INPP5J KIAA1549L KIR3DL2 KRT17 LAG3 LILRA6 LRTM1 MPRIP NDRG1 NT5E OLFM4 PCDH1 PLA2G10 PLA2G7 PPP1R12B PTPRF PXDNL RAC3 RIPK4 RPGR S100P SCGB3A1 SEPTIN3 SF3B4 SHH SIGLEC9 SYAP1 TIMP3 TMEM132A TP53INP1 TPBGL TRAF3 TRIM26 UROD VCPKMT ZNF174 ZP4

Column: 12967_2024_5663_MOESM3_ESM.pdf-132-LCAT
Genes (65): ACOX1 ADAMTS13 AGBL2 AMFR ANGPTL7 BRME1 CD14 CDC25A CDH15 CEND1 CHL1 CLEC4G CLU COL1A1 COL4A4 CRTAC1 DDA1 DGCR6 ENO2 ENOX2 ESR1 FAM171B FH GABRA4 GPIHBP1 GSN GSTT2B GTF2IRD1 HADH HBEGF HIP1 HSPB6 IL4 LAMA1 LMOD1 MNDA PAEP PDCL2 PPBP PPM1B PREB PRKD2 PRL PSMG4 RBM17 RBM19 RLN2 RRP15 S100A13 SAP18 SCARB1 SCP2 SEPTIN7 SLK SMPDL3A SNED1 SPARC SRPX THAP12 TNR TNXB TRAF3IP2 WDR46 WFIKKN2 ZCCHC8

Column: 12967_2024_5663_MOESM3_ESM.pdf-133-F2
Genes (62): ADD1 ADGRB3 AOC1 APOL1 ATG4A BCL7A BEX3 BLVRB BMP4 C1QBP CA2 CA3 CCL28 CD34 CEP112 CHLSN CIT CLASP1 CLEC3B CLSTN2 COL9A1 CPA4 CYB5A DDX53 DHODH DKK4 DYNC1H1 EDIL3 ESPL1 FBP1 GALNT10 GGT5 GNPDA1 GRK5 IL10RA IL24 IL33R ITIH4 KLK4 LRRC37A2 LYPD3 NPPB NUDT15 OGT PADI4 PDRG1 PFDN6 PGM2 PRAME PROCR PSMC3 RALB REST RTKN2 SOD3 THBS2 THBS4 TOP1MT TXN UBQLN3 UPK3A YJU2

Column: 12967_2024_5663_MOESM3_ESM.pdf-134-SDHB
Genes (57): ACAN ACTA2 ADAMTS8 AGT ALPI AMBN ARG2 B3GAT3 BATF BMP6 CRIPTO CYTH3 DLL4 DPP4 DUOX2 EIF1AX EIF4EBP1 ENPP7 EPB41L5 FCGR2B FZD10 GALNT5 HRC IKZF2 IL17RB IL2 INSL5 LEFTY2 LRRC38 LSM8 LTBP2 LXN MAP1LC3B2 MEPE MMP1 MNAT1 MYL4 MYOM1 NMRK2 NPTX2 NTF4 NUDT2 OMD PER3 PINLYP PNMA2 RANGAP1 SAT2 SEMA4C SKIC2 SLC16A1 SMAD5 SSNA1 SYNGAP1 TNFSF11 TRPV3 ZNF830
